Gene lists read by software from the paper's tables and supplementary files (Rummagene). Names were converted to human gene symbols, whatever the organism studied; row order is not kept.

Genes (9): GPHN, GNAO1, AFF3, KCNB1, CACNA1A, KANSL1, CSDE1, GRIN2A, SCN1A
Column: v1.xml-Table_1-Gene

Genes (14): CNKSR2, TBCD, CACNA1E, HECW2, ARX, TBC1D24, CACNA1A, KCNQ2, RORA, LGI1, TRPM3, CHRNB2, ANKRD11, POLR2A
Column: v1.xml-Table_2-Gene

Genes (9): TRPM3, CACNA1A, POLR2A, CNKSR2, CACNA1E, RORA, TBCD, HECW2, TBC1D24
Column: v1.xml-Table_2-Phenotype

Paper: PMC13665156
